Gene lists read by software from the paper's tables and supplementary files (Rummagene). Names were converted to human gene symbols, whatever the organism studied; row order is not kept.

Genes (6): MYH9, CCDC50, LMX1A, HGF, SLC17A8, CLIC5
Column: zoad045_suppl_supplementary_figure_s3.pdf-0-Unnamed_5

Genes (35): DIAPH1, SLC12A2, CCDC50, RDX, PDE1C, WBP2, HOMER2, PRPS1, ATP2B2, NARS2, PJVK, TBC1D24, COCH, CDC14A, MYH9, AIFM1, WFS1, SIX1, SLC22A4, GJB2, TRIOBP, OSBPL2, MAP1B, CEACAM16, MPZL2, TRRAP, MYO6, DMXL2, OTOA, PNPT1, ELMOD3, SYNE4, GAS2, GPSM2, SCD5
Column: zoad045_suppl_supplementary_table_s1.xlsx-specific_transcripts-Unnamed_2

Genes (39): COCH, TRRAP, EPS8L2, REST, CD164, GAS2, TECTA, ACTG1, AIFM1, LMX1A, P2RX2, USH1C, MYH9, PNPT1, CLIC5, MYH14, SLC12A2, HGF, MAP1B, LRTOMT, MYO6, GJB2, ILDR1, ELMOD3, ATP2B2, SCD5, BDP1, CCDC50, OSBPL2, SYNE4, RDX, CEACAM16, OTOA, PTPRQ, DMXL2, MPZL2, WBP2, SLC17A8, SIX1
Column: zoad045_suppl_supplementary_table_s1.xlsx-specific_transcripts-Unnamed_5

Genes (23): ELMOD3, PNPT1, MAP1B, MPZL2, ATP2B2, MYH9, AIFM1, SIX1, SYNE4, SLC12A2, CCDC50, TRRAP, SCD5, COCH, DMXL2, OTOA, RDX, MYO6, CEACAM16, OSBPL2, GAS2, WBP2, GJB2
Column: zoad045_suppl_supplementary_table_s1.xlsx-specific_transcripts-Unnamed_6

Genes (386): TNNC1, AHSP, NMRK2, CYSLTR1, CD27, GSDMA, P2RX1, FGF23, SPTBN5, BTLA, USP43, PRLHR, LRRC34, DHRS9, CENPL, KAZALD1, ASB5, CD2, GAL, SPATA4, SNAI2, CCNB3, OLFM4, F2RL3, RPL3L, CEP55, ICAM4, THAP10, DMBT1, STIL, EDN3, SKA1, GP1BA, PLAAT2, KLHDC7B, COMP, TNFAIP6, CD177, KIF20A, ROPN1, PALM2AKAP2, PON1, VSIG4, GFI1B, IL2RG, GPR141, SPNS3, RUNX2, CDCA7, IL18RAP, DTL, GPR84, SLC23A1, CIDEC, DLK1, BATF, LRRC25, SIT1, CFAP144, GFRA3, MMP8, SDR9C7, SKAP1, SELL, APOBEC2, PBK, MUC20, CENPK, MYF6, HAMP, PRRG4, TOMM5, AURKA, PRSS35, SAPCD2, CYLC1, RHOH, TREML1, CIP2A, SLC27A2, CCNB2, ELOF1, CDCA3, RASGRP4, RXFP2, NLRP12, SPMAP2, IL1RN, VWDE, RHCE, DDN, KIF18B, DLX5, PARP15, IKZF3, LPXN, CASQ2, VIL1, FCRL5, DRC5, CCNB1IP1, MXD3, CIMIP2C, TNS4, CASQ1, TFF2, GATA1, FGF7, CPA6, PTGER4, NODAL, FCMR, CLEC1B, TMEM156, NKG7, CD52, MYH6, TMEM45B, CCR7, DSN1, CDCA2, TNFSF8, SPN, ERMAP, LRTOMT, TBXA2R, HTR6, ITIH4, CD28, CLEC4G, CR2, PRTN3, LINGO2, MYB, UBASH3A, FCRLA, NRAS, DIAPH3, UBE2C, CFAP221, SLCO4C1, CD1D, CST7, BMP3, KCNMB1, KDM4D, RASAL3, KCNB2, CFAP77, ILDR1, SMTNL1, FBXO3, KCNK15, LY6L, IL18R1, KLHL14, IL33, GP6, ZBP1, ITGAX, MFSD2B, TIFA, PCLAF, CPA3, MYOM3, RLN3, GIMAP7, GATA6, ELANE, WDR97, EFCAB10, KLHL6, SYNPO2L, EMX2, TMEM71, CLTRN, MX2, AQP3, PRR11, PHLDA2, GLIPR1, POU6F2, OSM, ACP3, TM6SF2, NKX3-2, MCEMP1, BTN1A1, PVRIG, HSD17B1, TMEM88, SCN2A, TSPO2, CHRM3, DLX6, MSR1, FER1L6, TCN1, PKHD1L1, MYLK2, CIMIP4, MGST2, GLTPD2, E2F8, TESPA1, ARHGAP11A, CD79A, TNFSF13B, SPIN3, TMOD4, FSAF1, REP15, IL1R2, SCUBE3, MEPE, HBZ, XKRX, FGF2, UBAP1L, RSPO1, LHX3, CENPA, CD3G, SERPINB2, MSMB, DEPDC1, SLC10A4, B3GNT8, SALL3, RAB44, BNC2, AOAH, IL17RE, C1RL, TSSK4, TYRP1, CASS4, LY6G5C, RPS27, ARSJ, DNASE1L3, HJURP, SPACA9, TAC1, FOXM1, DIO2, ART5, EPHA3, SPPL2C, CIB3, NEK2, FAM229A, CASP1, RGS1, CD3D, VILL, HK3, CCRL2, PPARG, CEBPE, RGR, HDC, C4BPB, SLC67A1, DEPDC1B, ITGA2, MYOZ2, ZWINT, CCNP, KIF2C, TROAP, ARL11, SGO2, SMIM34, AVP, TMEM150B, DNASE2B, RNF133, PTGER3, NCAPG, ANKRD2, ZCWPW1, JPH2, FBXO40, FCER1A, RETN, FCN2, CENPE, LMOD2, ASCL4, PADI3, EPB42, OXER1, IGLL5, AQP5, CD226, CCL5, IL7R, BUB1, FITM1, FAM81B, PDZK1IP1, CLEC7A, SLAMF9, CENPF, C1QTNF2, CD247, PARPBP, OLR1, CD1E, GPR132, FFAR4, PTGER2, CCL21, OIP5, MMP19, MINDY4B, KIF14, CLDN15, SLC51B, ASPM, QPRT, MYL3, HGFAC, AZGP1, MS4A1, LBHD2, SH2D7, TLE4, SPATA6L, CEP72, BUB1B, ATP8B4, TRDN, TMSB15B, GP9, STX11, GSC, ARHGAP15, ART4, NDC80, MS4A4A, ST8SIA4, CSF3R, HMMR, S1PR4, CFAP97D2, MEOX2, SCML4, ADGRG3, EEF1AKMT3, KEL, SELE, MMRN1, FAM178B, BCL2L14, DKK4, TNIP3, LTB4R, PROCR, STAT4, RBP2, PELI1, HBQ1, CD79B, GINS4, ACE2, ORC1, EIF4E1B, CRYBG2, CCNB1, NAPSA, CXCL8, GLP1R, TMEM40, CDKN3, TCF19, MS4A2, GAPDHS, SNAI1, KIF18A, KIF4A, POLE2, CENPN, EPHA1, SCT
Column: zoad045_suppl_supplementary_table_s1.xlsx-specific_genes-R_a_himalayanus_specific_genes_681

Genes (2213): MED7, PCNX1, SSR1, PPP1R15B, EXTL3, PRPF38B, C2CD5, MSANTD4, RNF20, GMIP, RAMP2, FEZ2, SMG7, CACUL1, EHBP1, STING1, RREB1, SHFL, PTX3, ARPC4, UGCG, DUS2, VCAN, CELF2, IFRD2, LGI1, ENKUR, GALNT3, ANXA1, EDRF1, MCOLN1, INSYN2A, EMSY, DLGAP4, DNAJB9, RPS3A, ISCA2, DDX39B, TSC2, MSRB1, ZNF484, NR1D2, SF3B1, PTPRN2, BTF3, TRAPPC8, CS, WDR62, TMEM63B, ABCA2, SLC35B3, CCN4, RASSF3, GNPTG, ATP5MG, FMO5, ZFYVE1, NEUROD6, SLC30A6, NRGN, UBE2F, PRR14, PEAR1, SECISBP2L, MPDU1, PLAUR, OAZ2, FERMT3, CEP89, CPEB2, MYL11, SLC5A5, MINDY1, IFI27, RRP12, LSM14A, CMTM3, TP53INP1, GDPD5, KCTD9, ZNF181, KLHL9, PDLIM2, CD99L2, TSC22D2, NARS1, PIM1, CACNA1G, FYRD1, YWHAE, VPS4B, MRPS28, ZFPM1, TIMM44, CEP68, USP39, MEGF8, LRRFIP2, TAF4, PRKCD, UNC93B1, RAD23A, MAPRE1, ACACB, MINDY3, RUVBL2, TMOD2, TBC1D5, BLOC1S6, KCTD15, PRRT3, NEFL, SAMHD1, FNDC10, MAP7D2, TAF13, GDI1, PFDN1, FGF1, CFAP298, ALDH1B1, ASPHD1, METTL25B, THBD, SIN3A, FCER1G, BORCS7, NDRG3, CHL1, TMEM68, ACOX1, AP3D1, NREP, ABCE1, PLXNA2, AP2A1, ARNT2, IPMK, AIG1, GTF2H1, NDUFC1, SCD, CTNNB1, SMAD2, ZNF331, KHSRP, TBCEL, CDK6, GDI2, SOD3, GNG7, PSIP1, B3GNT2, EID1, PLD1, TRAK1, OXLD1, TIGD2, SERINC2, TPRG1L, SSH3, TACC2, FAM120B, RFNG, FASTK, CAMTA1, KHDRBS1, PEX13, RNF166, AVPI1, RBM5, ZBTB35, CNTN1, PCDH9, FAM133A, LATS1, MAP4K4, DPY19L3, ALDH3A1, HERC4, ELL2, NDUFAB1, PTBP2, DENND4C, MTIF3, LMCD1, FLNC, CD34, RNF6, ARID3A, TMPRSS9, CD2AP, FAM219B, ELMOD1, AMPD2, RGL2, PCDH7, IFT52, TMEM130, CAMSAP2, BET1, HSPA4L, HERPUD2, TMEM248, ATP5PD, ORMDL1, FRY, CAPN10, SLC30A7, NTRK2, NXT1, WRNIP1, BCL9, TMEM161B, IGFBP5, ICAM1, ZFP62, FRYL, CA3, POLR2B, IGFBP3, TRIM7, ERAP1, GFI1, PABPC1L, MAPK10, GPR137, ST3GAL3, PI3, ACIN1, ARL16, SIAH1, CAPNS1, ANKDD1A, RPL11, MRTO4, SNAPC5, USP14, CMTM7, VAMP1, SPATA7, MEMO1, GNPTAB, TRUB2, FCGR2B, SEC22A, USP46, FAIM2, MROH1, WRN, LASP1, WDR5, AGTPBP1, CDC42BPA, GCSH, PRCC, SUCNR1, RPUSD3, PRPF19, GLIPR2, NUP50, DIMT1, PKD1, NISCH, GABRD, EIF2B5, PDXK, CEP162, NUDT18, ECI1, ADD1, LAMP2, MIB2, CRIPT, SLC17A9, LBR, DPEP1, CNIH1, RAB15, PLEKHO2, SAAL1, DCAF11, AFG3L2, CD151, NAGA, PSMA2, CERS1, RGMA, ATP2B3, FAM131B, S100A8, MORF4L2, SCRIB, EEF1AKMT2, LRRC10, MAN2C1, GNA15, RER1, ADCY10, LRP1B, ANKMY1, GOLGB1, CHSY3, ZSCAN21, CPE, G3BP2, HDGFL2, SMARCD1, NMRK1, ATOSA, BRPF3, CHMP3, TMEFF2, ITIH3, SLC36A4, TRPT1, FES, PLOD1, ZFPM2, NRSN2, KIF2A, MRPL17, WDTC1, ITPRID2, MRPS7, KHDRBS2, WIPF1, DDHD2, CA11, ADD3, WDSUB1, EPB41L1, PIP5K1C, CDCA4, POLH, FXYD5, DNAAF2, TAGLN2, PPFIA1, TPMT, RPL10A, ZMYND10, MPPE1, MRPS5, HSPBAP1, CCDC190, IL17RA, ATP2B4, FAXDC2, CCDC97, ATP5F1B, ESF1, NDUFS1, SOWAHC, POLM, ERGIC1, NFATC1, KDM2A, ZGPAT, ANXA11, EMC1, PDE4D, TXNDC5, UBE3C, MCPH1, RTN2, NKTR, ODF2L, MAPKAPK3, PLOD2, ACTR10, NDUFS3, TRPC1, MFSD6, RLF, YTHDF1, PLEKHA6, RNH1, CCDC126, CNRIP1, RIPOR2, WIPI2, TMED4, ZC3H4, GCHFR, SLC43A2, TIPIN, DRC2, UBOX5, CIMAP1D, ASRGL1, CCDC69, LYRM4, SLC25A18, ZKSCAN8, ELK1, PTGES3, MFGE8, UBE2L3, YIPF6, AFG2B, KIF5B, RPTOR, IRX3, B4GALT4, THAP11, TMEM106B, CAPZA1, BET1L, CNDP2, IDS, SHPK, NOSIP, CUL3, CRYZL1, SUSD3, MGAT2, ARMC10, SLC1A2, GLT1D1, VAPB, WDR43, PDK2, ZBTB7A, PARVA, PPIL3, DPY30, RPL14, ADAM15, ABI2, MBOAT7, POMT2, USP19, MS4A7, PIGP, PRDM4, SHROOM2, HAPSTR1, NNT, PDAP1, EEF1G, CORO1A, WDR6, YBX3, APOD, OTUD5, TMEM229B, MAML2, GRSF1, MAFA, COPS6, RAMAC, CDK2AP1, RNASET2, SEPTIN7, JAK1, ARHGAP21, PLEKHA4, GPATCH11, ARPC1B, CPSF1, PYROXD1, IGSF11, CUEDC2, KANK2, GNL1, MVP, PANK3, PPP3CB, ME2, TRAPPC12, CAPN7, FTO, GJA4, DHCR7, CPOX, WWP1, CHCHD3, NCOA6, PAQR7, SLC12A7, NUP210, DYNC1I2, BEX4, PTPN7, DDX17, ATF7, TBC1D16, HACL2, EPHX1, COL4A3, BSG, ZIC2, LIN7C, LIG3, NDUFV3, SLC25A36, CLPTM1L, MAP3K11, PRSS16, THSD8, VCF1, SNRPD2, MBD3, KXD1, RHOB, RTL8C, NIPSNAP1, EEF2K, AUP1, ZC3H13, UBE2Z, RAP1GDS1, PIK3AP1, NUS1, DAZAP1, NUP214, FAM89B, CCDC159, EIF3A, BRCA2, GNB2, PEX19, PCDH17, HSH2D, KCNK1, CDKN2AIP, TSEN34, ZNF521, MARCHF8, IQCE, ISG20L2, CWF19L1, IWS1, CLIC5, RWDD2A, AHCTF1, PLEKHB1, ME3, PLA2G7, CORO1B, RBBP5, LETM1, STARD3NL, PSMD6, EPB41L3, RPS26, RNF123, NDUFA5, AMHR2, HMG20A, GRAMD1A, POMGNT2, ZBTB49, THAP5, KDELR1, RETREG3, CHD1, CFAP44, CPSF6, SEMA4A, NFS1, TSPAN4, CDHR4, ARHGEF25, USP11, ZNRF1, BID, ZNF277, DIP2C, SLC39A1, GABBR2, DPF3, YAE1, BTAF1, RBFOX3, MARK3, ZNF469, TXNL1, FLI1, PRICKLE4, XIAP, EIF3D, IARS2, EIF4EBP3, MASP1, CAP1, SLC6A13, ADORA1, CFAP36, SEPTIN8, NDUFA8, MRPS2, SERPINB10, CTCF, DNAJB1, SETD6, ATP5MF, CKMT2, NDEL1, SLC26A4, NAP1L4, CWC22, TSPO, SPOPL, CA12, LEO1, PRPF6, YIF1B, CTBP1, PROM1, ELP3, BST1, TMPO, DALRD3, STX8, CARMIL1, BCAN, RASSF8, SYNE1, RELN, PIKFYVE, ADO, HIPK2, UGP2, IST1, SLC16A6, PTPRD, ABCA7, NCAPD2, HCFC1R1, GK, SP1, ARHGAP20, ZDHHC3, RPL24, TTC7B, LUM, MMD, KHDC4, KCNC3, SRSF5, RIMS3, CDO1, OGDH, RBMX2, TCAF2, CCDC50, CLPX, COQ3, TMX3, MAGOHB, TENM3, RAB40C, TIPRL, ULK2, ALCAM, MYO1F, AGTRAP, TUBGCP5, CTSB, PTMA, LEMD3, CDIPT, CAMK2G, UFC1, FAIM, LACTB, TRAF7, CREB3, MBD1, ATG7, MTLN, HID1, MAP3K10, UNC80, MAPK13, MAD2L1BP, RPUSD2, DDB1, MON2, SNPH, DUOX1, CFAP418, NSG2, WDCP, MOSMO, RPRD2, U2SURP, TRAPPC4, EIF2AK1, EXOSC10, TRAPPC14, TAOK3, GABRG2, TMEM47, ADSS1, EPB41L4A, TFE3, ZBTB44, FBXW4, NCF4, CNOT6, MMGT1, NSD2, PABPC5, MSMO1, ST6GALNAC3, RNF24, INPP5B, CDIP1, CLDND1, MSH2, STXBP1, FAT1, ARHGEF10, ZMYM4, SGK3, SEC11C, RIOK3, C9orf72, CCN2, PRG3, ANP32E, SET, RARRES1, ZC3H12C, TARS2, CHMP4C, RNASEH1, ARRDC2, MAP3K4, PWWP2A, SNN, SNRNP48, RETREG1, CD55, ABCC10, CHST4, VAMP4, TMEM135, PTPRU, LPP, BRPF1, KATNIP, NHSL3, ZNF251, KCTD8, IFIT5, SENP1, RPF2, CKM, SOX9, RNF126, KPNA6, KLF13, SNRNP27, SERPINE2, WDR26, RCAN2, JAML, SRD5A1, ZNF236, NEBL, CCDC127, ZSWIM9, TESC, SACS, TOMM40, GNB3, GCFC2, ATP1B2, PHF1, FAM91A1, TCF3, DCLK2, FAM13A, DVL1, NEK1, UBXN4, RARB, EDEM1, NEK7, H6PD, SYNGR2, AP2M1, ALOX5AP, SMARCA2, BASP1, MYO5A, RBM8A, NUMB, TSN, UBR2, ZRANB3, SLC4A3, TMEM38A, TXNDC11, CADM4, BLTP3A, USP34, U2AF2, RNF115, SLC29A1, MBTPS1, CCT5, NIPSNAP3A, ARID5B, GMPS, LRPPRC, GPR176, TIMCC, PCMT1, HSPB6, AK1, FAM117A, HIF3A, SELENOP, WFDC2, SRI, CSRNP1, PNRC1, POLD4, CPNE6, GTPBP1, HNRNPLL, RGMB, IKBKB, TARDBP, RTRAF, NAA16, LYZ, ZNF410, GRINA, LRRC57, GSR, RBM38, PARD3B, TMEM35A, JAK2, PSMD11, TMEM87B, IK, RPL23, CPEB4, RPS6KB1, GART, ZNF385A, S100A14, STK24, ZNF135, AP3S1, RPL18, CLMN, ZBTB16, PDE8B, MYO1C, RASGRP2, DRC8, STIM1, LONRF2, SSR3, SCG3, BTBD9, BRD3, EIF4E, MKNK2, SLC30A4, HTRA2, ASAP2, IRF3, CDKN1B, RARA, AKT2, LTBP1, FAR1, TRADD, GTF3A, HMCES, NLE1, PHF24, TBC1D2B, BPHL, RDH16, PPIL4, SRP68, MRPL14, GTF2F1, SRRM1, PAQR8, SLC25A29, FLT3LG, UBXN1, DGKE, MASTL, ERRFI1, SPAG1, OARD1, SH3RF2, PTPN6, ACSF2, MTMR1, HMGCR, CDC37, RPAP3, GGH, RPS6KA5, ORAI2, KBTBD2, GYG1, METAP2, HECW2, GORASP1, PAX2, CETN3, SPARCL1, SCAP, VKORC1L1, AKAP8, SOST, STON1, AHDC1, KIAA1191, DCTPP1, HLTF, TIMM29, RNGTT, RALBP1, PSMD12, EBF3, PPA1, GPR37, RAB27A, TUBGCP2, GMFG, SCLY, COPS7A, LGALSL, NAAA, TMUB2, FBLN1, BBS1, INO80D, POLR3A, MCM7, ATG4B, SDF4, SELP, SH3GLB1, ATOSB, RAD21, PTBP3, CWC27, CDC73, CD3E, ZNF706, CMTR1, SMPDL3A, MATCAP2, PWP1, IDE, CALR3, ERBB3, SHANK3, SCAMP1, SLC60A1, PSMB5, CAPN2, VAPA, TACC1, RRAS, BZW1, FANCF, DAZAP2, TMEM178B, CCDC175, TMED7, APOBR, ARRB2, PRIM1, CEND1, BRI3, BPI, TOR4A, TFDP1, SHCBP1, FUT8, CD82, FAM135A, SDCCAG8, NDUFA9, SAFB, TBC1D8, CASD1, DPY19L4, BMP6, CHD3, ZNF594, SYTL2, HSPA4, BPNT2, BLOC1S4, TSLIG3B, DZIP3, TMEM179B, OSGEPL1, MIDEAS, TRPM7, ZNF433, STYX, IQCB1, TENT5C, ZNF710, USP31, PSMA6, TSEN2, CEP19, RANBP9, IGFBP4, TSPEAR, MBD5, CANX, VAT1L, ZNF296, PHF11, SOX2, ADNP, RBM12B, PLP1, FLNB, KLHDC7A, TAF1D, DRAP1, TMEM59L, SHISA5, RHNO1, CHAC1, HAX1, ZBED1, CDC42, MSH5, EEFSEC, CD244, DES, PEX26, DOP1B, LTBR, ZNF789, VPS41, PLEKHH3, LGMN, LSM14B, S1PR2, UNC119, BAG4, PNKP, HIVEP3, ZFAND1, RPL27A, ACYP2, MRPL48, LMAN1, RHOT2, HEXIM1, ECE1, SP4, HBA1, PEBP1, ARHGAP25, PDE2A, VLDLR, PMPCA, ZC3H11A, ZNF638, DCAF16, OAT, GHDC, SLC25A39, DYNC1LI2, SYNPO, CAPZA2, POLR3C, CAVIN1, TALDO1, RAB12, RPS19, EDC3, RB1, USP47, RPL12, COMMD2, LPCAT2, ZNF623, FBP1, TOP1, TMEM163, KLHL42, RUSC2, LIMA1, MRPL21, CYBRD1, BBC3, LAPTM4B, CLK2, FAM171A1, BOK, PRMT7, REX1BD, MYL9, CCDC30, ELF4, MAT2B, PCNX3, ARHGDIB, COPS3, LMBRD2, SPINT1, ATP9B, ZNF445, FUT7, UBE4A, PERP, USP54, IVNS1ABP, TMEM107, ETFDH, TICAM1, BLZF1, ZNF32, ZSCAN26, AZIN1, PIGT, CLSTN2, FBXO34, TMEM42, TMEM151A, PABPN1, LPIN2, CYREN, MINK1, FMOD, NCEH1, C1QA, EEF1A2, GJA1, ZNF84, ADCY9, KANSL1, NAA25, TRMT1, AGPS, MFSD11, THBS1, HYPK, LONP2, MSL3, MT-ND6, GOLGA7, ADCY6, DCN, CHDH, TRIM45, VDAC2, SRCIN1, LLGL2, BTBD2, PYCARD, TAB3, CACNG5, FAM3C, TRMT2A, TTLL12, ERGIC2, MARCHF7, THBS2, TECR, BCKDK, CHCHD5, USP9X, TAP2, CNPY2, FBXL17, SORT1, SPIRE1, DPP8, SESN1, RPN1, NPM3, NBEAL2, ENHO, NKIRAS1, HVCN1, MTMR9, BCKDHB, ZFP91, CDK2, ELAVL2, KIF5C, SLC24A4, ZNF22, CLCN4, LGALS3, PPP6R1, MERTK, PPP1R14B, COMMD7, CCDC88C, SIRT5, RAB11FIP1, ZCCHC9, RO60, CDH23, MTHFD1L, ANAPC11, CAT, SUPT4H1, GMFB, DEDD, SPP2, EXO5, TMPPE, SLC15A3, MYO7A, PPFIBP2, SLC16A4, MBTD1, FPGT, ICE1, ARSK, SEC63, CERS2, PFKFB3, PDE5A, SPTBN2, ZBTB47, ATP5PF, IFT46, FBXW7, PTEN, ITGA7, AJAP1, TMEM259, PSMC2, NUDT9, TRABD2B, GPSM3, CD37, IFIT3, MTHFS, SNX21, RNF4, RNF214, HEXB, GIGYF2, DCTN3, CRTC1, LLPH, RESF1, NDUFS7, ZNF536, B3GALT6, LSAMP, GXYLT1, REEP5, DOCK11, SNAP91, CERKL, FOXO1, SHISA9, NOP10, PEF1, AADAT, CSGALNACT2, POLA1, TOM1L2, TMCO1, RNF13, COQ10B, GNG5, HNRNPL, ITCH, FUS, TBC1D14, TNRC18, MYLK4, TRIL, SIK2, ST13, MED17, SECISBP2, OGA, DHRS7, FYTTD1, TPM1, GLRX5, FOXK1, MYO19, PRDM2, SAMD4B, RASA1, L1CAM, GRPEL2, LRRC4, POP7, PUS10, GNL3L, CCND3, MYO6, RAB5B, SATB2, SETX, RARRES2, PNP, STAT5B, GPM6B, WAC, PIGN, GSDME, WAS, DGCR2, PRR7, ZNF609, POLR2E, CCNL2, GPR162, RGS16, PRKAR1B, CRK, SLC13A5, SZRD1, TRMT13, PAXBP1, ZCCHC14, KDM6A, CHD8, CDK5R1, ZC3H15, MAP3K21, LAIR1, PAK2, TIMM13, PRKAG2, KLF3, PDE7B, TBC1D24, RELL2, MTOR, MAN1A2, PCGF6, NADK, B4GAT1, BCL3, PLAGL2, AMFR, DCAF5, SLC68A1, FGFR2, SH3BP1, MIF, RPS9, FBLIM1, ZMYND12, PPP4R3B, PLCB2, CAB39, DUS3L, LMLN, MAPKAPK2, SHC1, DAB2IP, RBM42, DNER, TNPO2, IFI30, SYT1, ATXN10, TMC3, PHF2, MGST1, DOK2, S100A10, PLEKHO1, HSPA8, ZZEF1, GOLGA5, KIAA0408, ITM2C, UFD1, R3HCC1, EPS8L2, MDGA1, PLEKHM1, SMIM8, HECW1, TTC21B, PEA15, FGFRL1, TREX1, ACP1, SCAND1, MDH2, ITSN1, STMN1, SLC17A8, CRY1, PRPSAP2, RAD23B, NUDT8, CTPS2, FGD3, KLHL23, ARL1, PTN, PTPRR, ZNF211, ARHGEF12, DDRGK1, PPP4R3A, LRP12, CENPQ, KCTD3, TSPAN7, PITPNM1, WNT4, MIS12, DENND1B, ABO, TF, USP8, NACC2, SF3B3, PTK7, ATL1, FBH1, BLOC1S3, OGT, STMN3, FKBP1A, SLC22A8, RIF1, FAM3A, MYOC, MICAL3, ACADSB, SNX3, NF2, ARFGEF2, MAP2K6, SLC38A12, COG1, SLC25A4, SLC9A3, PIAS3, CDC50A, TTL, TM4SF1, AUNIP, PAG1, SEMA4D, TBC1D15, CABLES1, MARCHF6, WSB1, SLC24A3, PTPRCAP, SIX4, BMI1, SUMF1, CFAP53, ANO1, SS18, MZF1, MALL, IFT172, SLC4A10, USP20, TCAIM, EHD4, INPP4A, TRIM35, NFASC, IFTAP, RLIM, CNNM3, AIFM2, ATP2A2, TBX4, MAP2K2, TAGLN, AUH, PCYOX1, SNX14, GPNMB, KPNB1, DDR2, PYGM, PLK4, CNOT2, RNF130, ZNF503, NSUN5, KIF22, SAFB2, PPOX, GDPD1, FUNDC2, WDR1, FAM13B, DDX18, UBAP2L, NUDT4, DGKZ, PITPNA, FBXO9, FOXC1, ASIC3, ADGRL1, PIGZ, MAPK8IP2, NDUFB11, LARP7, WBP2, VPS13B, MTMR11, ELMOD2, DEF8, MAN1B1, CTTNBP2, DAB2, NEURL1, LDHB, POGLUT2, TRNP1, GATM, SRP19, PPM1L, LIG1, HSPA12A, DGCR6L, TXNIP, RSRC2, LZTR1, UPF3B, MIIP, RAB34, MRPS33, LRRCC1, SLC13A3, DICER1, SNUPN, SLC18B1, SYNM, RAD17, TOM1, SRFBP1, SGIP1, MBNL2, SUPV3L1, ATG4C, FAH, EGFR, GPR85, TCF4, BCL2A1, OSBPL9, PEX10, RRAGD, GCA, PLPP3, CXCL12, ERMP1, HPSE, ADAMTSL4, JAKMIP1, SERTAD2, GAPVD1, TRMT61B, SC5D, LCP2, EIF4B, SDC3, NKAPD1, BAIAP2, ZNF711, KLF9, GPBP1L1, ATG2A, SBDS, TSPAN9, FBXO41, HYAL3, LMO4, KRT222, HFE, GCLM, ZBED11, DNAJC7, NDUFB6, CDKN1C, RSBN1, MMD2, HDGF, STAM, OTUB1, SH3GLB2, KIF21A, ORMDL3, KDM4B, ACOT6, AMZ2, CEP97, COQ9, PSME3IP1, LRRN4CL, EEF1D, OSCAR, KDM4A, UHMK1, TPCN1, HAUS4, LOX, APBA3, TMOD3, CKAP5, UXS1, COL27A1, SH3GL2, MLEC, MBD2, PITPNC1, ERP44, PLCB1, SEL1L, PPT2, ENO2, CHPF2, TAF7, MAST2, SOBP, MILR1, VWA7, NUCLEOLIN, TMEM62, CNOT7, EVI2B, NTN4, KDELR2, GLS, GGCX, C1QC, ANKRD26, NIFK, MORN2, CALR, VPS28, DLST, RRBP1, SELENON, TGFBR3, RAPGEF4, CEMIP2, GSDMD, RTKN, TAPT1, CEP78, ASPNAT, ERCC3, FAM216A, CASC3, CLNS1A, MLLT3, ADD2, TADA2B, RIC3, ARMCX4, PRDX6, PKN1, INPP5E, MAN1A1, JADE1, ESRRA, PLP2, DLG5, RPS10, EPHB4, CRIP2, ANAPC13, YBX1, SRXN1, TMEM86B, TMEM109, STRN, B3GALT5, SURF4, MOAP1, MAP2K7, TMEM131, RSF1, PPIA, ISCA1, ANP32B, PDPK1, XPC, RPL36, G6PC3, ATP1B3, RBM23, RAPGEF1, SLC35A1, TRIP11, PLEKHM2, PRKAR2A, PEG10, CTNND2, WEE1, HIP1, CEP170, PPP1R3F, PSD4, MORF4L1, UBE2V1, TSKU, BRI3BP, BBOF1, TPM2, RBBP9, RABGAP1L, ARMCX3, GBGT1, CORO7, ADCK2, TTLL11, MTA1, ZNF655, DHX8, KLHL27, RMC1, FLRT3, KBTBD7, PATZ1, PRX, PYM1, SPRED2, MTX2, PPARGC1A, RPL8, PARG, RBPMS, N4BP2L2, PREX1, PAFAH1B3, TCTA, MMP24OS, SHMT1, ASPA, NDUFA2, WWC3, PHC1, MFAP3L, LRATD1, SLC7A11, RPS12, FEM1A, AFTPH, SMARCAD1, FER, DHX37, AKTIP, ZNF276, PLXNC1, HACD4, COTL1, ENG, FGD4, YY1, RNF121, BAZ1B, PIK3CA, GOT1, VPS13C, DAXX, PCCB, FDX1, RRN3, GAS7, BOC, SDF2L1, ZNF436, NSUN2, TBC1D22A, SERAC1, ADGRA2, RAE1, B3GALT4, ANKRD44, PARVB, PAK1, PTGS1, TMEM256, OPTC, PAQR4, UHRF2, ATRX, AKAP13, TBC1D9, JOSD2, DDX10, DDX6, EML5, THSD7A, EXOC3, YWHAQ, ZNF606, FBXL5, SLC5A3, RDX, HNRNPUL2, NDRG4, ALOX5, NCAPG2, GALNT12, TIMMDC1, SSBP4, PHLPP1, SKI, CAST, SLC67A2, GSK3B, NGRN, F13A1, RFX7, CCNT2, GPRC5A, ST7L, NUDT16, SEC16A, LAMC1, PDPR, GPATCH8, SEPTIN3, ZNF605, ARID1B, SEPTIN9, ZSWIM1, PXMP2, KLF16, ITGB7, CGGBP1, TRMT112, CCDC89, ZNF583, MICALL1, DTWD1, PNPO, SLC25A25, PTK2B, RASGEF1A, TET1, NDUFA6, NLRX1, PAIP1, NCF2, TNNI2, RPSA, TSEN54, COMMD10, GARNL3, KCNC1, MET, YTHDC2, TRIP13, SLC9A1, SYT2, MYD88, OLFML2A, ARFGEF1, KLF11, MRPL12, FAM20C, SH3BGRL3, CPT1B, HUS1, LAMP5, ESCO1, PDGFRB, S100A13, TINF2, POLR3D, ESYT2, PROM2, SLC9A2, AGO2, ZNF362, HADH, HDHD2, LYRM1, BUD23, NIT2, SGPP2, ABCB10, BCCIP, JAGN1, HLX, MTF2, YWHAB, LDOC1, CNKSR1, SPPL3, CERS5, IRX6, MIB1, CRNKL1, LMX1A, BRD1, TDRP, EPHA7, NCKAP1, TRIP12, RNASE4, TM9SF1, GLMP, LAMTOR4, SCAPER, LRP4, BNIP3, VAMP3, SH2B2, RAC1, FEN1, WDR33, SRSF6, SPIN1, TSPYL4, KPNA4, MXD4, TINAGL1, MZT2B, PAWR, PPP1R9B, PLK5, MRAS, RBMX, PHF6, STIM2, SCN8A, UBQLN1, NFIB, AMPH, KCMF1, ENAH, ZDHHC20, ZNF304, CPNE3, IGFBP7, PACSIN2, ESRRG, GTF3C5, FERMT2, TCEA2, TNKS2, NRCAM, RIOK1, XRCC5, AKT1, AP3M2, RPL10, NAA50, LRRN1, LRRC8A, ARHGAP32, FOXRED1, RUNX1, FZD7, NOL7, NT5C, UBP1, TRAK2, CALD1, POGZ, DCX, PRPF8, CMIP, KAT5, DNPEP, B4GALNT3, AP4M1, SLC52A2, DCAF13, NLGN2, TAB2, ASAP1, DECR2, IFNGR2, UBA52, DLG4, CFL1, DENND3, FEM1C, SH3BP2, VCAM1, TRAPPC10, PTP4A3, ANK1, MTMR3, PRKCA, WBP11, CCDC17, KBTBD4, ATG5, NFAM1, WDFY3, RAI1, EIF5, LYST, ADAM9, NCK1, KIF1A, FEZ1, KIAA0319L, HHEX, COPB1, RBBP8, RNF114, STON2, FH, LIMK1, ZMYM6, STRN4, NUDCD3, CCDC43, NABP2, GPR108, ALAS1, RNMT, RNF10, TERF1, TBX15, SV2B, SUMO1, UBE2E3, CASR, GPER1, TPM3, MOGAT1, GALNT11, CCR1, RAVER1, TOX4, KRI1, IL3RA, ANKRD22, CSGALNACT1, REPIN1, PPP2R2C, LHFPL2, ZNF576, PCLO, NAXE, PRAM1, FNDC3A, EGFL7, UCHL3, NUP62, TIPE2, SIK3, PTPN18, RAB11B, LONRF1, MEF2D, ARPC5, CLTB, MRPS9, WFIKKN2, TNFRSF21, PFKM, SART3, OPTN, POLDIP2, TMEM79, ISOC2, HHATL, BNIP3L, SLC10A5, RPS4X, GATAD2A, CDC40, ACOT9, SMAP1, FZD1, UBD, MAP3K20, FHL1, GRAMD4, PCYT1A, PTDSS1, POFUT1, ARPC5L, MED16, ZNF385D, LRRC4B, SELENOS, PHC3, ZNF580, FAM234A, PSD3, ASXL2, KIN, PPP1R18, RNF31, SLC17A7, BACH1, ECM1, RAP1B, MTDH, TRIM26, PHAX, ZNF658, FCHSD2, RNF14, BAHCC1, INPP5J, TRIB1, GBA2, ILRUN, TOMM7, MSL2, DMXL1, NABP1, SERPING1, HECA, SESTD1, MRPL36, ARSB, MCL1, PLBD2, MARK2, DIP2A, SEC14L1, TCP11L1, HSD17B4, ALKBH5, MTMR4, AMN1, ZUP1, ABCA13, CRBN, MTSS1, KPNA1, ARHGAP30, DBNL, SYN1, ERCC6, DPF2, SERPINA1, ST3GAL4, NAA20, DNAJC12, CCDC85B, SREBF2, SH3GL1, TUSC1, PTRH2, KAZN, CAPRIN2, TRUB1, CPSF4L, HDDC3, INPP5F, KLHL5, TXNL4B, NDUFAF5, SEMA4C, RPLP2, RUNX3, RRP7A, LRG1, FGFR1, SCUBE1, HS6ST1, TRNT1, ZNF777, TMEM50B, TRIM37, ARRDC1, MRM2, NOL6, KLHL1, GPC4, HPRT1, PLD5, USP12, MCRIP1, CHURC1, SEPTIN5, ACSL4, KATNA1, PRKRA, B3GNT9, PLEK, HINT2, NDUFV1, LTC4S, NATD1, LATS2, IL1R1, SETD3, TAOK1, CHD1L, ETFA, DRC1, TTC39B, ZNF713, ANKS1B
Column: zoad045_suppl_supplementary_table_s3.xlsx-DE_pcRNAs-Genes_with_one_DET

Genes (16): SLC17A8, TSPEAR, WBP2, GSDME, RDX, TBC1D24, EPS8L2, CLIC5, LMX1A, S1PR2, MYO6, MYO7A, CCDC50, MET, SLC26A4, CDH23
Column: zoad045_suppl_supplementary_table_s3.xlsx-DE_pcRNAs-Unnamed_12

Genes (814): RAB3IP, ITGA4, ZNF140, SLMAP, CNTNAP2, RNF217, RPS6KA3, FXR1, DET1, PTGIS, GEMIN6, CPXM2, SERPINB1, RAC2, DCTN1, ACHE, SNCA, NSMAF, GOSR2, ANKS1A, SLC45A4, CXCR4, CAMSAP1, PARP12, SENP7, MAPK1, MRTFA, IBA57, TAC3, USP38, SOWAHD, ARPC1A, ZNRD2, DOK1, MPZ, PPID, KCNQ1, PLEC, NCS1, ULK3, SPTBN1, HELQ, JAM2, LUC7L3, ARHGAP45, ETV6, ECHS1, KREMEN1, PSAP, FURIN, IL4R, GNA13, TNS1, SRPRA, CHGB, EWSR1, MMP9, HELZ2, TTBK2, HNRNPU, PTPN1, LTF, TDP2, FASN, RETREG2, ERF, SELPLG, EIF4EBP1, SFRP5, THAP9, MKKS, ZBTB38, GABRA3, ACSL3, GPR88, ITGAL, RNASE6, PTPRF, HMOX1, HLF, CDKN2D, ZNF318, CREBZF, NCOR2, NPNT, EP400, ANKRD10, FZD9, TET3, GAB2, MPZL2, YTHDC1, HUWE1, ZNF467, TOB2, HSD17B7, CHI3L1, VSIR, ABCC5, MAT2A, RBBP6, PGLYRP1, ZFAND5, ARHGAP35, PRMT9, RCAN3, CITED2, CCAR1, DCLK1, UNC13D, JUN, RFLNB, ANKRD11, RIPK3, VHL, PCSK1N, FYB1, POFUT4, NTRK3, SRSF2, TBC1D12, NFATC2IP, CIBAR1, ZFP90, KLF6, PEAK1, ZFP36L2, SLC26A2, IRF2BPL, ETV4, CDON, FUBP1, METTL9, CRAMP1, CHAF1A, EMC4, S100A12, LCOR, RASAL2, HNRNPC, ZNF652, A4GALT, CLMP, DAG1, NECTIN4, RAB33B, ING3, MGAM, ABCA1, BRD4, ACKR5, MAPK8, ADRA1B, LRIF1, CEP120, GUCY1A2, WBP1L, RBM45, ZKSCAN2, CAB39L, EGLN3, TSC22D3, CREBBP, SLC49A4, MAN1C1, CTDSP2, NR2F1, CITED4, ITGA10, DOK3, GABARAPL2, SEPTIN1, EEF2, NAE1, ALDOC, AGPAT3, EIF4A2, RBM33, GKAP1, NEB, GUF1, ANKIB1, HCFC1, KCNAB2, NINJ1, VAMP2, INPP5D, PTGES, TMEM53, PURB, UBE2R2, GINS1, IGSF6, KDM6B, HSD3B7, GUSB, RPL13A, SRRM2, LYN, IQGAP2, MCM4, ANKRD45, CPAMD8, YLPM1, NUAK1, COMMD3, ACADM, INTS1, TDRD9, RGS14, PNMA1, ATXN7, ATP23, KCNA1, PCM1, NXPE3, KCTD17, RABEP2, ROCK2, ZNF570, CNTF, FBXO11, SLC2A8, MTUS1, VWF, LCN2, RAPGEF2, GMPR, FAM168A, SLC25A40, PITPNM2, MMUT, NOTCH2, RIN3, GSE1, LAT, ORAI1, DGAT1, GRK4, RERE, UBE2Q2, GATA3, PLEKHM3, UBR3, ACAN, HNRNPH1, PAM, TTBK1, SHLD2, TIAL1, ALDOA, PDLIM7, GJB2, B4GALT1, SETD5, CAND1, SLC25A27, ARRB1, ZNF280D, PFN1, SAP18, ATOH8, CPTP, TST, LARP1, RWDD4, GALNT9, CLEC5A, DECR1, MPRIP, MED25, HDAC7, ATF4, ARAP3, LRP1, SREBF1, ACTN4, PEX1, UTP23, ZBTB20, PAPOLA, PDZD8, ZFP41, POM121C, CDT1, ZNF891, VDR, PSMC6, HSP90AA1, MICU1, USP24, GIMAP8, S100A9, ATL2, NAV1, ZBED5, ARAP1, KMT2C, SQSTM1, S100A16, PNKD, PKP4, SENP6, NT5C3B, RTN3, PIK3R5, NDUFA11, LRP10, SLTM, ZNF865, CD248, TRA2A, NBR1, SOX18, DDX5, NDUFA12, MNT, INSR, EPN3, PRPF39, SUPT6H, VDAC1, CSNK1A1, ARL4C, LAPTM5, SCCPDH, RUFY2, ABCF3, NHSL2, RCSD1, LARS1, ZMIZ1, BEX3, SLC35H1, SGSH, RHOA, ICAM3, PRLR, TCAF1, TNS2, SCAMP2, EMC2, SHARPIN, CEPT1, GRK6, ZMYM1, DENND5B, VKORC1, CFH, SPI1, CAPN1, SIX1, WNK1, DCBLD2, XRCC3, SMCR8, HCK, BSCL2, DDX3X, TVP23A, ITPRIP, ST3GAL6, AFDN, HINT3, LTBP3, TRPC4AP, TGFB1, MAP3K15, PLRG1, TEX2, CRAT, CLASP2, CKAP4, LSP1, STAT5A, HTRA1, BIN2, SRSF4, TLN1, SORBS3, GLG1, AKNA, GPANK1, VIPR2, MBNL1, MFNG, PFKFB4, ST6GALNAC2, PLD6, MFF, LGALS8, NCDN, BCL6, DPY19L2, FAM149A, ATP5F1D, NOTCH1, PFKFB2, LRPAP1, SHANK1, BLTP1, ATXN1, ZNF692, GBA1, LDB3, PBX3, ZNF628, KLC2, TLK1, SLC30A1, DNAJC5, ENDOD1, HIPK1, LRCH4, COMMD4, VGLL4, ARL13B, RNF139, MPST, PRDM11, KCTD12, CHN1, NPEPPS, FLCN, BRD2, AFF1, SCG5, TRIM2, PLCG2, FIS1, DOCK2, PLS3, CPEB3, MBP, ZRANB2, TBC1D4, AFF4, SLC6A20, MBD6, RPS5, CIC, GPRC5B, CPD, ZFAND2B, EP300, MPO, TNFRSF6B, RNF152, SETBP1, PACS1, MARK1, PNPLA2, GUCY1B1, MFN1, PRDX1, ZFP36, ALG8, SLC25A12, UST, COPA, PAPLN, SVIL, SRP72, SMIM12, SLC16A5, ICE2, USF3, PRRC2B, CEP112, MLLT6, GNE, CEP290, CLK4, KIF1B, TNIP1, FLNA, THOC1, SAP130, UCKL1, TTC14, RXRA, COPS2, TCF7L2, BAG6, COBL, GFOD1, CTSD, EPDR1, TUBB1, MACF1, RNPC3, QKI, TCEAL9, DMXL2, CCDC91, CALY, EMP3, SLC2A13, ANAPC4, PPP1R3E, LMNB1, DSC2, DNAJB11, BMPR2, MBTPS2, ASH1L, FICD, MYH14, S100A11, S100A4, RGS18, HEATR3, UBL3, STK39, SCAF1, MTSS2, PRR5, TMX2, MCF2L, ARHGAP4, PDIA3, BLVRA, ACTB, MIDN, GEMIN2, AIF1L, MLF2, CYFIP1, TBL1X, KMT2D, CZIB, NDFIP1, CCNH, DAP, MALSU1, BCL9L, PRKAG1, C5AR1, DZIP1, SEMA6A, GRIN1, TCIRG1, ITGB4, IGF1R, PSMA3, GPBP1, KIAA1671, ZFHX3, ATP2A1, SLA, TTC3, TFG, RNASEK, KYAT3, DOCK3, YAP1, AQP4, SLC7A1, PAICS, EMILIN1, TMC6, PNN, ITGB2, HACE1, DOCK8, FHL3, DHRS1, TAF15, DTX2, ITGB3, SLC13A4, HNRNPUL1, NIBAN2, ITGAM, VPS13D, SF1, ABCB7, ITGA2B, BAZ2A, PPM1H, SYNGR1, AMOTL1, KLF4, CPNE2, ST6GALNAC6, UBTD1, CD14, UCP2, LNPEP, PRKCI, ZNF329, STMN4, TIMP2, ZNF502, ZMYM2, SLC16A3, MECP2, NCF1, PCSK6, LMBR1, SLCO1C1, MRFAP1, FOXO3, ZNF300, TOR1AIP1, MTPN, SDC2, BRD3OS, BBS7, PYGL, MYO18A, IGFBP2, NANP, GNAQ, MYH9, RPL28, PTPRS, TCEAL5, FKBP2, PLPPR3, IRS2, NR2C2, PRRT1B, ATP6AP1, GMPR2, THRAP3, ARL5A, POLD2, ACSS1, PLD3, TAX1BP1, FOXN3, SVOP, BEND6, ZHX3, MAN2A2, IQSEC3, ATP8A1, METTL14, PDHA2, KIAA2013, FOXP4, MYO9B, POLR2A, GSN, MPHOSPH9, PPP1R3D, IGF2, UBALD2, GRK2, FBXO7, NEIL2, ITPR1, NYAP1, MATR3, NOC4L, DYRK1A, RGS19, NOA1, PPP2CA, SPAST, GPX1, ZNF207, ACTN1, SORL1, ATN1, NSD1, SPHK2, MICAL1, KIF1C, FGR, ZFHX4, SAMD4A, CUX1, GOLPH3, CHST12, MEAF6, MOBP, IQSEC1, RABGGTB, RPL15, PRRC2A, THOC5, PIEZO1, PKM, POLI, MMP25, UBC, CDC42EP4, KEAP1, RAD54L2, MED13L, PABPC4, COG2, CDKL5, GPS1, TYRO3, CFP, TJP1, MAP7D1, SLC6A17, ARHGAP9, TNFRSF1B, ZNF326, ULK1, PSMB3, HSD17B10, TCF7L1, MOB3B, SLC10A3, WNK4, ZYX, NDUFAF7, CHIT1, BIN1, EFCAB14, PGP, BCAT1, ITGA8, PNISR, VASP, SERBP1, POC1A, HMGCS2, PRR12, ZNF33B, CLPB, GGNBP2, PALB2, SLC12A2, STAM2, ZER1, CBL, TYK2, TRIM68, UBA2, RPL30, AUTS2, IDUA, UBN1, AKIP1, AMBRA1, ADGRE5, SV2A, SRCAP, HCLS1, MTHFSD, CFD, CRIM1, SRGN, BOLA2B, ZBTB26, ABR, GID8, MAP3K7, TSPAN15, DYRK2, ADIPOR2, KLHL36, ASXL1, SORBS1, ATP8A2, MED19, HDAC4, FMNL1, WIZ, FAM107A, LRRFIP1, ABHD2, POU3F3, OXR1, ENDOV, PPP1R2, RNF213, ELMO1, NCOA3, RBM39, SLC16A11, MAP1B, FOSL2, SLC10A1, RHOG, SETD1B, ATXN2L, CCDC181, LPGAT1, FN3KRP, SEMA6C, KLHL7, CLSTN1, NEFM, AHNAK, SLC6A6, MAPK6, TCERG1, EPX, ARL6IP4, MED15, RPL22, TKT, TYROBP, HEXA, GTF2I, ZNFX1, NF1, HAUS7, RAPH1, PER1, CD44, REXO1, ATP11A, CNPPD1, PAN3, TIA1
Column: zoad045_suppl_supplementary_table_s3.xlsx-DE_pcRNAs-Genes_with_multiple_DETs

Paper: PMC11502156 (part 1 of 4)
